Gene lists read by software from the paper's tables and supplementary files (Rummagene). Names were converted to human gene symbols, whatever the organism studied; row order is not kept.

Genes (792): AHR AHRR AIRE ALX1 ALX3 ALX4 AP5Z1 AR ARID2 ARID3A ARID3B ARID3C ARID5A ARID5B ARNT ARNT2 ARX ASCL1 ASCL2 ATF1 ATF2 ATF3 ATF4 ATF5 ATF6 ATF6B ATF7 ATOH1 ATOH7 ATOH8 BACH1 BACH2 BARHL1 BARHL2 BARX1 BARX2 BATF BATF3 BBX BCL11A BCL11B BCL6 BCL6B BHLHA15 BHLHE22 BHLHE23 BHLHE40 BHLHE41 BMAL1 BMAL2 BPTF BRCA1 BSX CBFB CDC5L CDX1 CDX2 CDX4 CEBPA CEBPB CEBPD CEBPE CEBPG CEBPZ CENPB CIC CLOCK CPEB1 CREB1 CREB3 CREB3L1 CREB3L2 CREB3L3 CREB3L4 CREB5 CREM CRX CTCF CTCFL CUX1 CUX2 CXXC1 DBP DBX2 DDIT3 DLX1 DLX2 DLX3 DLX4 DLX5 DLX6 DMBX1 DMRT1 DMRT2 DMRT3 DMRTA2 DMRTC2 DNMT1 DPRX DRGX DUX4 DUXA E2F1 E2F2 E2F3 E2F4 E2F5 E2F6 E2F7 E2F8 E4F1 EBF1 EGR1 EGR2 EGR3 EGR4 EHF ELF1 ELF2 ELF3 ELF4 ELF5 ELK1 ELK3 ELK4 EMX1 EMX2 EN1 EN2 ENO1 EOMES EP300 EPAS1 ERF ERG ESR1 ESR2 ESRRA ESRRB ESRRG ESX1 ETS1 ETS2 ETV1 ETV2 ETV3 ETV4 ETV5 ETV6 ETV7 EVX1 EVX2 FERD3L FEV FEZF1 FEZF2 FIGLA FLI1 FOS FOSB FOSL1 FOSL2 FOXA1 FOXA2 FOXA3 FOXB1 FOXB2 FOXC1 FOXC2 FOXD1 FOXD2 FOXD3 FOXD4 FOXD4L1 FOXD4L3 FOXD4L4 FOXD4L5 FOXD4L6 FOXE1 FOXE3 FOXF1 FOXF2 FOXG1 FOXH1 FOXI1 FOXI2 FOXJ1 FOXJ2 FOXJ3 FOXK1 FOXK2 FOXL1 FOXL2 FOXM1 FOXN2 FOXN3 FOXO1 FOXO3 FOXO4 FOXO6 FOXP1 FOXP2 FOXP3 FOXP4 FOXQ1 FOXS1 FUBP1 GABPA GATA1 GATA2 GATA3 GATA4 GATA5 GATA6 GBX1 GBX2 GCM1 GCM2 GFI1 GFI1B GLI1 GLI2 GLI3 GLIS1 GLIS2 GLIS3 GMEB1 GMEB2 GRHL1 GSC GSC2 GSX1 GSX2 HAND1 HAND2 HBP1 HDX HES1 HES2 HES4 HES5 HES7 HESX1 HEY1 HEY2 HEYL HHEX HIC1 HIC2 HIF1A HINFP HIVEP1 HIVEP2 HIVEP3 HLF HLTF HLX HMBOX1 HMG20B HMGA1 HMGA2 HMX1 HMX2 HMX3 HNF1A HNF1B HNF4A HNF4G HOMEZ HOXA1 HOXA11 HOXA13 HOXA2 HOXA3 HOXA4 HOXA5 HOXA6 HOXA7 HOXA9 HOXB1 HOXB13 HOXB2 HOXB3 HOXB4 HOXB5 HOXB6 HOXB7 HOXB8 HOXB9 HOXC10 HOXC11 HOXC12 HOXC13 HOXC5 HOXC6 HOXC8 HOXC9 HOXD1 HOXD10 HOXD11 HOXD12 HOXD13 HOXD3 HOXD4 HOXD8 HOXD9 HSF1 HSF2 HSF4 HSFY1 HSFY2 ID1 ID2 ID3 ID4 IKZF1 IKZF4 INSM1 IRF1 IRF2 IRF3 IRF4 IRF5 IRF6 IRF7 IRF8 IRF9 IRX1 IRX2 IRX3 IRX4 IRX5 IRX6 ISL1 ISL2 ISX JDP2 JUN JUNB JUND KDM2B KLF1 KLF10 KLF11 KLF12 KLF13 KLF14 KLF15 KLF16 KLF2 KLF3 KLF4 KLF5 KLF6 KLF7 KLF8 KLF9 KMT2A LBX1 LBX2 LCOR LEF1 LHX1 LHX2 LHX3 LHX4 LHX5 LHX6 LHX8 LHX9 LIN54 LMO2 LMX1A LMX1B LYL1 MAF MAFA MAFB MAFF MAFG MAFK MAX MAZ MBD2 MECOM MECP2 MEF2A MEF2B MEF2C MEF2D MEIS1 MEIS2 MEIS3 MEOX1 MEOX2 MESP1 MESP2 MGA MITF MIXL1 MLX MLXIP MLXIPL MNT MNX1 MSC MSX1 MSX2 MTF1 MXI1 MYB MYBL1 MYBL2 MYC MYCL MYCN MYF5 MYF6 MYOD1 MYOG MYPOP MYRF MZF1 NAIF1 NANOG NEUROD1 NEUROD2 NEUROD4 NEUROD6 NEUROG1 NEUROG2 NEUROG3 NFAT5 NFATC1 NFATC2 NFATC3 NFATC4 NFE2 NFE2L1 NFE2L2 NFE2L3 NFIA NFIB NFIC NFIL3 NFIX NFKB1 NFKB2 NFYA NFYB NFYC NHLH1 NHLH2 NKX1-2 NOBOX NOTO NPAS1 NPAS2 NPAS3 NPAS4 NR0B1 NR1D1 NR1D2 NR1H2 NR1H3 NR1H4 NR1I2 NR1I3 NR2C1 NR2C2 NR2E1 NR2E3 NR2F1 NR2F2 NR2F6 NR3C1 NR3C2 NR4A1 NR4A2 NR4A3 NR5A1 NR5A2 NR6A1 NRF1 NRL OLIG1 OLIG2 OLIG3 ONECUT1 ONECUT2 ONECUT3 OSR1 OSR2 OTP OTX1 OTX2 OVOL1 PATZ1 PAX1 PAX2 PAX3 PAX4 PAX5 PAX6 PAX7 PAX8 PAX9 PBX1 PBX2 PBX3 PBX4 PDX1 PGR PHOX2A PHOX2B PITX1 PITX2 PITX3 PKNOX1 PKNOX2 PLAG1 PLAGL1 POU1F1 POU2F1 POU2F2 POU2F3 POU3F1 POU3F2 POU3F3 POU3F4 POU4F1 POU4F2 POU4F3 POU5F1 POU5F1B POU6F1 POU6F2 PPARA PPARD PPARG PRDM1 PRDM16 PRDM4 PROP1 PROX1 PRRX1 PRRX2 PTF1A PURA RARA RARB RARG RAX RAX2 RBPJ REL RELA RELB REST RFX1 RFX2 RFX3 RFX4 RFX5 RFX6 RFX7 RFX8 RHOXF1 RORA RORB RORC RREB1 RUNX1 RUNX2 RUNX3 RXRA RXRB RXRG SCRT1 SCRT2 SCX SHOX SHOX2 SIM1 SIM2 SIX1 SIX2 SIX3 SIX4 SIX5 SIX6 SMAD1 SMAD2 SMAD3 SMAD4 SMAD5 SMAD9 SMARCC1 SMARCC2 SNAI1 SNAI2 SNAI3 SOHLH2 SOX1 SOX10 SOX11 SOX12 SOX13 SOX14 SOX15 SOX17 SOX18 SOX2 SOX21 SOX3 SOX30 SOX4 SOX5 SOX6 SOX7 SOX8 SOX9 SP1 SP2 SP3 SP4 SP5 SP6 SP7 SP8 SP9 SPDEF SPI1 SPIB SPIC SPZ1 SREBF1 SREBF2 SRF SRY STAT1 STAT2 STAT3 STAT4 STAT5A STAT5B STAT6 TAL1 TAL2 TBP TBPL2 TBR1 TBX1 TBX10 TBX15 TBX18 TBX19 TBX2 TBX20 TBX21 TBX22 TBX3 TBX4 TBX5 TBXT TCF12 TCF15 TCF21 TCF23 TCF3 TCF4 TCF7 TCF7L1 TCF7L2 TCFL5 TEAD1 TEAD3 TEAD4 TEF TERF2 TET1 TFAP2A TFAP2B TFAP2C TFAP2D TFAP2E TFAP4 TFCP2 TFCP2L1 TFDP1 TFDP2 TFDP3 TFE3 TFEB TFEC TGIF1 TGIF2 TGIF2LX TGIF2LY THAP1 THAP12 THRA THRB TLX1 TLX2 TLX3 TOPORS TP53 TP63 TP73 TWIST1 TWIST2 UBP1 UNCX USF1 USF2 VAX1 VAX2 VDR VENTX VSX1 VSX2 VTN WT1 XBP1 YBX1 YBX2 YBX3 YY1 YY2 ZBED1 ZBTB1 ZBTB12 ZBTB14 ZBTB18 ZBTB3 ZBTB33 ZBTB4 ZBTB42 ZBTB47 ZBTB49 ZBTB6 ZBTB7A ZBTB7B ZBTB7C ZEB1 ZFHX2 ZFHX3 ZFP42 ZFX ZFY ZHX1 ZIC1 ZIC2 ZIC3 ZIC4 ZIC5 ZKSCAN1 ZKSCAN3 ZKSCAN4 ZNF143 ZNF148 ZNF202 ZNF219 ZNF232 ZNF263 ZNF274 ZNF281 ZNF282 ZNF32 ZNF333 ZNF35 ZNF350 ZNF354C ZNF384 ZNF410 ZNF423 ZNF524 ZNF589 ZNF652 ZNF683 ZNF691 ZNF713 ZNF740 ZNF75A ZNF75D ZNF76 ZNF784 ZSCAN10 ZSCAN16 ZSCAN26 ZSCAN4
Column: BLOODA_ADV-2026-019909-mmc2.xlsx-Table_S3-Unnamed_7; BLOODA_ADV-2026-019909-mmc2.xlsx-Table_S3-Unnamed_17; BLOODA_ADV-2026-019909-mmc2.xlsx-Table_S3-Unnamed_27; BLOODA_ADV-2026-019909-mmc2.xlsx-Table_S3-Unnamed_37; BLOODA_ADV-2026-019909-mmc2.xlsx-Table_S3-Unnamed_47; and 1 more

Genes (794): AHR AHRR AIRE ALX1 ALX3 ALX4 AP5Z1 AR ARID2 ARID3A ARID3B ARID3C ARID5A ARID5B ARNT ARNT2 ARX ASCL1 ASCL2 ATF1 ATF2 ATF3 ATF4 ATF5 ATF6 ATF6B ATF7 ATOH1 ATOH7 ATOH8 BACH1 BACH2 BARHL1 BARHL2 BARX1 BARX2 BATF BATF3 BBX BCL11A BCL11B BCL6 BCL6B BHLHA15 BHLHE22 BHLHE23 BHLHE40 BHLHE41 BMAL1 BMAL2 BPTF BRCA1 BSX CBFB CDC5L CDX1 CDX2 CDX4 CEBPA CEBPB CEBPD CEBPE CEBPG CEBPZ CENPB CIC CLOCK CPEB1 CREB1 CREB3 CREB3L1 CREB3L2 CREB3L3 CREB3L4 CREB5 CREM CRX CTCF CTCFL CUX1 CUX2 CXXC1 DBP DBX2 DDIT3 DLX1 DLX2 DLX3 DLX4 DLX5 DLX6 DMBX1 DMRT1 DMRT2 DMRT3 DMRTA2 DMRTC2 DNMT1 DPRX DRGX DUX1 DUX3 DUX4 DUXA E2F1 E2F2 E2F3 E2F4 E2F5 E2F6 E2F7 E2F8 E4F1 EBF1 EGR1 EGR2 EGR3 EGR4 EHF ELF1 ELF2 ELF3 ELF4 ELF5 ELK1 ELK3 ELK4 EMX1 EMX2 EN1 EN2 ENO1 EOMES EP300 EPAS1 ERF ERG ESR1 ESR2 ESRRA ESRRB ESRRG ESX1 ETS1 ETS2 ETV1 ETV2 ETV3 ETV4 ETV5 ETV6 ETV7 EVX1 EVX2 FERD3L FEV FEZF1 FEZF2 FIGLA FLI1 FOS FOSB FOSL1 FOSL2 FOXA1 FOXA2 FOXA3 FOXB1 FOXB2 FOXC1 FOXC2 FOXD1 FOXD2 FOXD3 FOXD4 FOXD4L1 FOXD4L3 FOXD4L4 FOXD4L5 FOXD4L6 FOXE1 FOXE3 FOXF1 FOXF2 FOXG1 FOXH1 FOXI1 FOXI2 FOXJ1 FOXJ2 FOXJ3 FOXK1 FOXK2 FOXL1 FOXL2 FOXM1 FOXN2 FOXN3 FOXO1 FOXO3 FOXO4 FOXO6 FOXP1 FOXP2 FOXP3 FOXP4 FOXQ1 FOXS1 FUBP1 GABPA GATA1 GATA2 GATA3 GATA4 GATA5 GATA6 GBX1 GBX2 GCM1 GCM2 GFI1 GFI1B GLI1 GLI2 GLI3 GLIS1 GLIS2 GLIS3 GMEB1 GMEB2 GRHL1 GSC GSC2 GSX1 GSX2 HAND1 HAND2 HBP1 HDX HES1 HES2 HES4 HES5 HES7 HESX1 HEY1 HEY2 HEYL HHEX HIC1 HIC2 HIF1A HINFP HIVEP1 HIVEP2 HIVEP3 HLF HLTF HLX HMBOX1 HMG20B HMGA1 HMGA2 HMX1 HMX2 HMX3 HNF1A HNF1B HNF4A HNF4G HOMEZ HOXA1 HOXA11 HOXA13 HOXA2 HOXA3 HOXA4 HOXA5 HOXA6 HOXA7 HOXA9 HOXB1 HOXB13 HOXB2 HOXB3 HOXB4 HOXB5 HOXB6 HOXB7 HOXB8 HOXB9 HOXC10 HOXC11 HOXC12 HOXC13 HOXC5 HOXC6 HOXC8 HOXC9 HOXD1 HOXD10 HOXD11 HOXD12 HOXD13 HOXD3 HOXD4 HOXD8 HOXD9 HSF1 HSF2 HSF4 HSFY1 HSFY2 ID1 ID2 ID3 ID4 IKZF1 IKZF4 INSM1 IRF1 IRF2 IRF3 IRF4 IRF5 IRF6 IRF7 IRF8 IRF9 IRX1 IRX2 IRX3 IRX4 IRX5 IRX6 ISL1 ISL2 ISX JDP2 JUN JUNB JUND KDM2B KLF1 KLF10 KLF11 KLF12 KLF13 KLF14 KLF15 KLF16 KLF2 KLF3 KLF4 KLF5 KLF6 KLF7 KLF8 KLF9 KMT2A LBX1 LBX2 LCOR LEF1 LHX1 LHX2 LHX3 LHX4 LHX5 LHX6 LHX8 LHX9 LIN54 LMO2 LMX1A LMX1B LYL1 MAF MAFA MAFB MAFF MAFG MAFK MAX MAZ MBD2 MECOM MECP2 MEF2A MEF2B MEF2C MEF2D MEIS1 MEIS2 MEIS3 MEOX1 MEOX2 MESP1 MESP2 MGA MITF MIXL1 MLX MLXIP MLXIPL MNT MNX1 MSC MSX1 MSX2 MTF1 MXI1 MYB MYBL1 MYBL2 MYC MYCL MYCN MYF5 MYF6 MYOD1 MYOG MYPOP MYRF MZF1 NAIF1 NANOG NEUROD1 NEUROD2 NEUROD4 NEUROD6 NEUROG1 NEUROG2 NEUROG3 NFAT5 NFATC1 NFATC2 NFATC3 NFATC4 NFE2 NFE2L1 NFE2L2 NFE2L3 NFIA NFIB NFIC NFIL3 NFIX NFKB1 NFKB2 NFYA NFYB NFYC NHLH1 NHLH2 NKX1-2 NOBOX NOTO NPAS1 NPAS2 NPAS3 NPAS4 NR0B1 NR1D1 NR1D2 NR1H2 NR1H3 NR1H4 NR1I2 NR1I3 NR2C1 NR2C2 NR2E1 NR2E3 NR2F1 NR2F2 NR2F6 NR3C1 NR3C2 NR4A1 NR4A2 NR4A3 NR5A1 NR5A2 NR6A1 NRF1 NRL OLIG1 OLIG2 OLIG3 ONECUT1 ONECUT2 ONECUT3 OSR1 OSR2 OTP OTX1 OTX2 OVOL1 PATZ1 PAX1 PAX2 PAX3 PAX4 PAX5 PAX6 PAX7 PAX8 PAX9 PBX1 PBX2 PBX3 PBX4 PDX1 PGR PHOX2A PHOX2B PITX1 PITX2 PITX3 PKNOX1 PKNOX2 PLAG1 PLAGL1 POU1F1 POU2F1 POU2F2 POU2F3 POU3F1 POU3F2 POU3F3 POU3F4 POU4F1 POU4F2 POU4F3 POU5F1 POU5F1B POU6F1 POU6F2 PPARA PPARD PPARG PRDM1 PRDM16 PRDM4 PROP1 PROX1 PRRX1 PRRX2 PTF1A PURA RARA RARB RARG RAX RAX2 RBPJ REL RELA RELB REST RFX1 RFX2 RFX3 RFX4 RFX5 RFX6 RFX7 RFX8 RHOXF1 RORA RORB RORC RREB1 RUNX1 RUNX2 RUNX3 RXRA RXRB RXRG SCRT1 SCRT2 SCX SHOX SHOX2 SIM1 SIM2 SIX1 SIX2 SIX3 SIX4 SIX5 SIX6 SMAD1 SMAD2 SMAD3 SMAD4 SMAD5 SMAD9 SMARCC1 SMARCC2 SNAI1 SNAI2 SNAI3 SOHLH2 SOX1 SOX10 SOX11 SOX12 SOX13 SOX14 SOX15 SOX17 SOX18 SOX2 SOX21 SOX3 SOX30 SOX4 SOX5 SOX6 SOX7 SOX8 SOX9 SP1 SP2 SP3 SP4 SP5 SP6 SP7 SP8 SP9 SPDEF SPI1 SPIB SPIC SPZ1 SREBF1 SREBF2 SRF SRY STAT1 STAT2 STAT3 STAT4 STAT5A STAT5B STAT6 TAL1 TAL2 TBP TBPL2 TBR1 TBX1 TBX10 TBX15 TBX18 TBX19 TBX2 TBX20 TBX21 TBX22 TBX3 TBX4 TBX5 TBXT TCF12 TCF15 TCF21 TCF23 TCF3 TCF4 TCF7 TCF7L1 TCF7L2 TCFL5 TEAD1 TEAD3 TEAD4 TEF TERF2 TET1 TFAP2A TFAP2B TFAP2C TFAP2D TFAP2E TFAP4 TFCP2 TFCP2L1 TFDP1 TFDP2 TFDP3 TFE3 TFEB TFEC TGIF1 TGIF2 TGIF2LX TGIF2LY THAP1 THAP12 THRA THRB TLX1 TLX2 TLX3 TOPORS TP53 TP63 TP73 TWIST1 TWIST2 UBP1 UNCX USF1 USF2 VAX1 VAX2 VDR VENTX VSX1 VSX2 VTN WT1 XBP1 YBX1 YBX2 YBX3 YY1 YY2 ZBED1 ZBTB1 ZBTB12 ZBTB14 ZBTB18 ZBTB3 ZBTB33 ZBTB4 ZBTB42 ZBTB47 ZBTB49 ZBTB6 ZBTB7A ZBTB7B ZBTB7C ZEB1 ZFHX2 ZFHX3 ZFP42 ZFX ZFY ZHX1 ZIC1 ZIC2 ZIC3 ZIC4 ZIC5 ZKSCAN1 ZKSCAN3 ZKSCAN4 ZNF143 ZNF148 ZNF202 ZNF219 ZNF232 ZNF263 ZNF274 ZNF281 ZNF282 ZNF32 ZNF333 ZNF35 ZNF350 ZNF354C ZNF384 ZNF410 ZNF423 ZNF524 ZNF589 ZNF652 ZNF683 ZNF691 ZNF713 ZNF740 ZNF75A ZNF75D ZNF76 ZNF784 ZSCAN10 ZSCAN16 ZSCAN26 ZSCAN4
Column: BLOODA_ADV-2026-019909-mmc2.xlsx-Table_S3-Unnamed_10; BLOODA_ADV-2026-019909-mmc2.xlsx-Table_S3-Unnamed_20; BLOODA_ADV-2026-019909-mmc2.xlsx-Table_S3-Unnamed_30; BLOODA_ADV-2026-019909-mmc2.xlsx-Table_S3-Unnamed_40; BLOODA_ADV-2026-019909-mmc2.xlsx-Table_S3-Unnamed_50

Genes (47): BACH2 CEBPA CEBPD CHD1 CHURC1 EBF1 FOS FOSL2 GATA1 GATA2 GATA3 HLF HMGA2 HOXB2 HOXB7 HOXB8 ILF3 IRF1 IRF5 IRF8 KLF1 KLF5 LIN28B MEF2A MEF2C MEIS1 MEIS2 MTF2 MXD1 MYC NFE2 NFIA PAX5 PBX1 SMC3 SPI1 SPIB STAT1 TAL1 TBL1XR1 TCF4 TFDP1 TFDP2 XBP1 ZBTB20 ZNF22 ZNF385D
Column: BLOODA_ADV-2026-019909-mmc2.xlsx-Table_S4-Table_S4_Difference_in_scores_for_eRegulon_region_and_gene_sets_between_FL_and_adult_BM_HSCs_from_the_SCENIC_analysis; BLOODA_ADV-2026-019909-mmc2.xlsx-Table_S4-Unnamed_5

Genes (7): GATA1 GATA2 GATA3 GATA4 GATA5 GATA6 MECOM
Column: BLOODA_ADV-2026-019909-mmc2.xlsx-Table_S6-Unnamed_1

Genes (13): CBFB CEBPA CEBPB CEBPD CEBPE CEBPG MESP1 MESP2 RUNX1 RUNX2 RUNX3 TAL1 TAL2
Column: BLOODA_ADV-2026-019909-mmc2.xlsx-Table_S6-Unnamed_2

Genes (54): ASCL1 ASCL2 ATOH1 ATOH8 BCL11A BCL11B CBFB FERD3L FIGLA ID3 ID4 IRF1 IRF2 IRF4 IRF5 IRF8 IRF9 LMO2 LYL1 MEF2A MEF2B MEF2C MEF2D MESP1 MESP2 MSC MYF5 MYF6 MYOD1 MYOG NEUROD1 NHLH1 NHLH2 PKNOX1 PKNOX2 RUNX1 RUNX2 RUNX3 SCX SNAI1 STAT2 TAL1 TAL2 TCF12 TCF15 TCF21 TCF3 TCF4 TFAP4 TGIF2 ZBTB18 ZBTB42 ZEB1 ZNF683
Column: BLOODA_ADV-2026-019909-mmc2.xlsx-Table_S6-Unnamed_3

Genes (60): ASCL1 ASCL2 ATOH1 ATOH8 CBFB EBF1 FERD3L FIGLA ID3 ID4 IRF1 IRF2 IRF3 IRF4 IRF5 IRF7 IRF8 IRF9 LMO2 LYL1 MEF2A MEF2B MEF2C MEF2D MESP1 MESP2 MSC MYF5 MYF6 MYOD1 MYOG NEUROD1 NHLH1 NHLH2 PKNOX1 PKNOX2 PRDM1 RUNX1 RUNX2 RUNX3 SCX SNAI1 STAT2 TAL1 TAL2 TCF12 TCF15 TCF21 TCF3 TCF4 TFAP2C TFAP4 TGIF2 TGIF2LX TGIF2LY TWIST1 ZBTB18 ZBTB42 ZEB1 ZNF683
Column: BLOODA_ADV-2026-019909-mmc2.xlsx-Table_S6-Unnamed_4

Genes (89): ASCL1 ASCL2 ATOH1 ATOH8 BCL11A BCL11B BPTF CBFB CEBPB DCX EBF1 ELF1 ELF4 ELF5 ENO1 FERD3L FIGLA FUBP1 GLI3 HES7 ID3 ID4 IRF1 IRF2 IRF3 IRF4 IRF5 IRF7 IRF8 IRF9 KLF2 KLF3 LMO2 LYL1 MEF2A MEF2B MEF2C MEF2D MESP1 MESP2 MGA MITF MSC MXI1 MYCL MYF5 MYF6 MYOD1 MYOG NEUROD1 NHLH1 NHLH2 PKNOX1 PKNOX2 PRDM1 RREB1 RUNX1 RUNX2 RUNX3 SCX SNAI1 SNAI2 SPI1 SPIB STAT2 TAL1 TAL2 TBX2 TBX4 TBX5 TCF12 TCF15 TCF21 TCF3 TCF4 TFAP4 TFE3 TFEB TFEC TGIF2 TGIF2LX TGIF2LY TWIST1 USF1 ZBTB18 ZBTB3 ZBTB42 ZEB1 ZNF683
Column: BLOODA_ADV-2026-019909-mmc2.xlsx-Table_S6-Unnamed_5

Genes (35): ATF4 BACH1 BACH2 BCL11A BCL11B CEBPA CEBPB CEBPD CEBPE CEBPG DBP ELF5 FOS FOSB FOSL1 FOSL2 HLF IRF4 JDP2 JUN JUNB JUND NAIF1 NFE2 NFE2L2 NFIL3 PITX2 RUNX1 RUNX2 SMARCC1 SPI1 SPIB SPIC TEF ZBTB3
Column: BLOODA_ADV-2026-019909-mmc2.xlsx-Table_S6-Unnamed_6

Genes (55): ATF4 BACH1 BACH2 BATF BCL11A BCL11B CBFB CEBPA CEBPB CEBPD CEBPE CEBPG DBP EHF ELF1 ELF3 ELF4 ELF5 ETV6 FOS FOSB FOSL1 FOSL2 HLF IRF1 IRF2 IRF3 IRF4 IRF5 IRF8 IRF9 JDP2 JUN JUNB JUND KLF2 MEF2A MEF2B MEF2C MEF2D NFE2 NFE2L2 PITX2 PRDM1 RUNX1 RUNX2 RUNX3 SMARCC1 SPI1 SPIB SPIC STAT2 TEF ZBTB3 ZNF683
Column: BLOODA_ADV-2026-019909-mmc2.xlsx-Table_S6-Unnamed_7

Genes (11): GATA1 GATA2 GATA3 GATA4 GATA5 GATA6 MECOM PRDM16 RHOXF1 YBX2 YBX3
Column: BLOODA_ADV-2026-019909-mmc2.xlsx-Table_S6-Unnamed_8; BLOODA_ADV-2026-019909-mmc2.xlsx-Table_S6-Unnamed_9

Genes (14): GATA1 GATA2 GATA3 GATA4 GATA5 GATA6 KLF2 LHX8 MECOM PITX2 PRDM16 RHOXF1 YBX2 YBX3
Column: BLOODA_ADV-2026-019909-mmc2.xlsx-Table_S6-Unnamed_10

Genes (19): DUXA GATA1 GATA2 GATA3 GATA4 GATA5 GATA6 KLF2 KLF7 LHX8 MECOM PITX2 PRDM16 RHOXF1 SIX2 SIX4 YBX2 YBX3 ZFP42
Column: BLOODA_ADV-2026-019909-mmc2.xlsx-Table_S6-Unnamed_11

Genes (26): ATF4 CEBPA CEBPB CEBPD CEBPE CEBPG GATA1 GATA2 GATA3 GATA4 GATA5 GATA6 HLF JUND MAFF MECOM NFE2 NFE2L2 PITX2 PRDM16 RHOXF1 RUNX1 RUNX2 YBX2 YBX3 ZBTB3
Column: BLOODA_ADV-2026-019909-mmc2.xlsx-Table_S6-Unnamed_12

Genes (7): HOXB7 HOXB8 NFIA NFIX NFKB1 REL RELA
Column: BLOODA_ADV-2026-019909-mmc2.xlsx-Table_S6-Unnamed_17

Genes (8): HOXB6 HOXB7 HOXB8 NFKB1 REL SPI1 SPIB SPIC
Column: BLOODA_ADV-2026-019909-mmc2.xlsx-Table_S6-Unnamed_18

Genes (16): DCX DMRT2 DNMT1 HIVEP1 HIVEP3 HOXA9 HOXB6 HOXB7 HOXB8 HOXC8 MECP2 NFATC4 NFKB1 POU4F1 REL RELA
Column: BLOODA_ADV-2026-019909-mmc2.xlsx-Table_S6-Unnamed_19

Genes (20): DMRT2 HOXA11 HOXA9 HOXB6 HOXB7 HOXB8 HOXB9 HOXC11 HOXC6 HOXC8 HOXD9 NFATC1 NFATC2 NFATC3 NFATC4 NFKB1 PBX1 PBX2 REL ZBTB14
Column: BLOODA_ADV-2026-019909-mmc2.xlsx-Table_S6-Unnamed_20

Genes (17): CTCFL DMRT2 HOXB6 HOXB7 HOXB8 HOXC6 HOXC8 HOXD9 MECP2 NFATC4 NFKB1 PBX1 PBX2 POU4F1 REL RELA ZBTB14
Column: BLOODA_ADV-2026-019909-mmc2.xlsx-Table_S6-Unnamed_21

Genes (53): AP5Z1 BCL11A BCL11B ELF2 ELF5 ETS2 ETV2 ETV6 ETV7 FOXA1 FOXA2 FOXB2 FOXC1 FOXD1 FOXD3 FOXD4 FOXD4L1 FOXD4L3 FOXD4L4 FOXD4L5 FOXD4L6 FOXE3 FOXJ1 FOXK1 FOXO3 FOXP2 FOXP3 HOXB6 HOXB7 HOXB8 HOXC6 HOXD9 IRF1 IRF2 IRF3 IRF7 IRF8 IRF9 NFATC1 NFATC2 NFATC3 NFATC4 NFIA NFIB NFIX PRDM1 SPI1 SPIB SPIC STAT2 STAT3 STAT6 ZNF683
Column: BLOODA_ADV-2026-019909-mmc2.xlsx-Table_S6-Unnamed_22

Genes (53): AP5Z1 BCL11A BCL11B CEBPA CEBPE CEBPG ELF2 ELF5 EPAS1 ETS2 ETV2 ETV6 ETV7 FOXA1 FOXA2 FOXB2 FOXC1 FOXD1 FOXD4 FOXD4L1 FOXD4L3 FOXD4L4 FOXD4L5 FOXD4L6 FOXE3 FOXJ1 FOXK1 FOXO3 FOXP2 FOXP3 GFI1 HOXB6 HOXB7 HOXB8 IRF1 IRF2 IRF3 IRF8 IRF9 NFIA NFIB NFIX NFKB1 PRDM1 REL SNAI1 SPI1 SPIB SPIC STAT2 STAT6 TEF ZNF683
Column: BLOODA_ADV-2026-019909-mmc2.xlsx-Table_S6-Unnamed_23

Genes (66): AP5Z1 BCL11A BCL11B CEBPA CEBPE CEBPG ELF2 ELF5 ETS2 ETV2 ETV6 ETV7 FOXA1 FOXA2 FOXB2 FOXC1 FOXD1 FOXD3 FOXD4 FOXD4L1 FOXD4L3 FOXD4L4 FOXD4L5 FOXD4L6 FOXE3 FOXJ1 FOXK1 FOXO3 FOXP2 FOXP3 HIVEP1 HIVEP3 HOXB6 HOXB7 HOXB8 HOXB9 HOXC6 HOXD9 IRF1 IRF2 IRF3 IRF4 IRF7 IRF8 IRF9 MEF2A NFATC1 NFATC4 NFIA NFIX NFKB1 NFKB2 PRDM1 REL RELA RELB SOX13 SPI1 SPIB SPIC STAT1 STAT2 STAT3 STAT6 TEF ZNF683
Column: BLOODA_ADV-2026-019909-mmc2.xlsx-Table_S6-Unnamed_24

Genes (77): BCL11A BCL11B CEBPA CEBPB CEBPE CEBPG CTCF DBP EHF ELF1 ELF2 ELF3 ELF5 EPAS1 ETS2 ETV2 ETV6 ETV7 FERD3L FOXA1 FOXA2 FOXC1 FOXD3 FOXD4L3 FOXD4L4 FOXD4L5 FOXD4L6 FOXP2 FOXP3 HIVEP1 HIVEP3 HOXB6 HOXB7 HOXB8 HOXB9 HOXC6 HOXD9 HSF1 HSF2 HSF4 IRF1 IRF2 IRF3 IRF4 IRF7 IRF8 IRF9 MEF2A MEF2B MEF2C MEF2D MYF5 NFATC1 NFATC4 NFIA NFIX NFKB1 NFKB2 PRDM1 REL RELA RELB SNAI1 SOX13 SPI1 SPIB SPIC STAT1 STAT2 STAT3 STAT4 STAT6 TCF12 TEF ZNF350 ZNF683 ZSCAN10
Column: BLOODA_ADV-2026-019909-mmc2.xlsx-Table_S6-Unnamed_25

Genes (71): AP5Z1 CTCF CTCFL DMRT2 ELF2 EPAS1 FOXA1 FOXA2 FOXB2 FOXC1 FOXD1 FOXD3 FOXD4 FOXD4L1 FOXD4L3 FOXD4L4 FOXD4L5 FOXD4L6 FOXE1 FOXE3 FOXG1 FOXI1 FOXJ1 FOXK1 FOXO1 FOXO3 FOXP2 FOXP3 FOXS1 GFI1 HOXA9 HOXB6 HOXB7 HOXB8 HOXB9 HOXC11 HOXC6 HOXD10 HOXD9 IRF1 IRF2 IRF3 IRF7 IRF8 IRF9 NFAT5 NFATC1 NFATC2 NFATC3 NFATC4 NFIA NFIB NFIX NFKB1 NR0B1 PBX2 POU4F1 POU4F2 POU4F3 PRDM1 REL SOX12 SOX13 STAT1 STAT2 STAT3 STAT4 STAT5B STAT6 ZBTB14 ZNF683
Column: BLOODA_ADV-2026-019909-mmc2.xlsx-Table_S6-Unnamed_26

Genes (9): ATOH8 ID3 ID4 MESP1 MESP2 MYOD1 SPIB TCF3 TCF4
Column: BLOODA_ADV-2026-019909-mmc2.xlsx-Table_S6-Unnamed_28

Genes (33): ASCL1 ASCL2 ATF4 BACH1 BCL11A BCL11B CBFB CEBPA CEBPB CEBPD CEBPE CEBPG DBP ELF5 ETS2 FOS FOSB FOSL1 FOSL2 HLF JDP2 JUN JUNB JUND RUNX1 RUNX2 RUNX3 SMARCC1 SPI1 SPIB SPIC TCF12 TEF
Column: BLOODA_ADV-2026-019909-mmc2.xlsx-Table_S6-Unnamed_30

Genes (51): ASCL1 ASCL2 ATOH1 ATOH8 BCL11A BCL11B CBFB ELF5 FERD3L FIGLA ID3 ID4 IRF1 IRF2 IRF4 IRF8 IRF9 LMO2 LYL1 MESP1 MESP2 MSC MYF5 MYOD1 MYOG NEUROD1 NHLH1 NHLH2 PKNOX1 PKNOX2 RUNX1 RUNX2 RUNX3 SCX SNAI1 SPI1 SPIB SPIC STAT2 TAL1 TAL2 TCF12 TCF15 TCF3 TCF4 TFAP4 TGIF2 TGIF2LX TGIF2LY TWIST1 ZEB1
Column: BLOODA_ADV-2026-019909-mmc2.xlsx-Table_S6-Unnamed_31

Genes (76): ASCL1 ASCL2 ATOH1 ATOH8 BCL11A BCL11B BPTF EBF1 ELF5 ETV2 FERD3L FIGLA FOXD4L3 FOXD4L4 FOXD4L5 FOXD4L6 FOXP3 ID3 ID4 IRF1 IRF2 IRF3 IRF5 IRF8 IRF9 LMO2 LYL1 MEF2A MEF2B MEF2C MEF2D MEIS1 MEIS2 MESP1 MESP2 MSC MYF5 MYF6 MYOD1 MYOG NEUROD1 NHLH1 NHLH2 PAX1 PAX5 PAX6 PAX9 PKNOX1 PKNOX2 POU2F2 PTF1A RUNX2 SCX SNAI1 SNAI3 SPI1 SPIB SPIC STAT2 TAL1 TAL2 TCF12 TCF15 TCF21 TCF23 TCF3 TCF4 TFAP4 TGIF2 TGIF2LX TGIF2LY TWIST1 ZBTB18 ZBTB42 ZEB1 ZNF683
Column: BLOODA_ADV-2026-019909-mmc2.xlsx-Table_S6-Unnamed_32

Genes (82): ASCL1 ASCL2 ATOH1 ATOH8 BCL11A BCL11B CBFB DCX EHF ELF1 ELF3 ELF4 ELF5 ELK1 ELK3 ERG ETV3 ETV6 FERD3L FEV FIGLA GABPA ID3 ID4 IRF1 IRF2 IRF3 IRF4 IRF5 IRF7 IRF8 IRF9 LMO2 LYL1 MEF2A MEF2C MEIS2 MESP1 MESP2 MSC MYF5 MYF6 MYOD1 MYOG MYRF NEUROD1 NHLH1 NHLH2 PKNOX1 PKNOX2 PRDM1 PTF1A RREB1 RUNX1 RUNX2 RUNX3 SCX SMAD4 SNAI1 SNAI3 SPI1 SPIB SPIC STAT2 TAL1 TAL2 TCF12 TCF15 TCF21 TCF23 TCF3 TCF4 TFAP4 TGIF1 TGIF2 TGIF2LX TGIF2LY TWIST1 ZBTB18 ZBTB42 ZEB1 ZNF683
Column: BLOODA_ADV-2026-019909-mmc2.xlsx-Table_S6-Unnamed_33

Genes (54): ASCL2 ATF4 BACH1 BACH2 BATF BCL11A BCL11B CBFB CEBPA CEBPB CEBPD CEBPE CEBPG DBP DDIT3 EHF ELF1 ELF2 ELF3 ELF4 ELF5 ERF ERG ETS2 ETV2 ETV6 ETV7 FEV FOS FOSB FOSL1 FOSL2 HLF IRF4 IRX2 IRX5 JDP2 JUN JUNB JUND MYPOP NAIF1 NFE2 NFE2L1 NFE2L3 NFIL3 RUNX1 RUNX2 RUNX3 SMARCC1 SPI1 SPIB SPIC TEF
Column: BLOODA_ADV-2026-019909-mmc2.xlsx-Table_S6-Unnamed_34

Genes (76): ASCL1 ASCL2 ATF4 BACH1 BACH2 BATF BCL11A BCL11B CBFB CEBPA CEBPB CEBPD CEBPE CEBPG DBP EHF ELF1 ELF2 ELF3 ELF4 ELF5 ELK1 ELK3 ELK4 ERF ERG ESRRA ESRRG ETS1 ETS2 ETV2 ETV3 ETV6 ETV7 FEV FLI1 FOS FOSB FOSL1 FOSL2 GABPA HLF IRF1 IRF2 IRF3 IRF4 IRF5 IRF7 IRF8 IRF9 IRX5 JDP2 JUN JUNB JUND LYL1 MYF5 NFIL3 NHLH1 NHLH2 NR5A1 PKNOX1 PKNOX2 PRDM1 RUNX1 RUNX2 SMARCC1 SPI1 SPIB SPIC STAT2 TCF12 TEF TFAP4 TGIF2 ZNF683
Column: BLOODA_ADV-2026-019909-mmc2.xlsx-Table_S6-Unnamed_35

Genes (8): GATA1 GATA2 GATA3 GATA4 GATA5 GATA6 MECOM PRDM16
Column: BLOODA_ADV-2026-019909-mmc2.xlsx-Table_S6-Unnamed_36; BLOODA_ADV-2026-019909-mmc2.xlsx-Table_S6-Unnamed_37

Genes (27): ELK1 ELK3 ESRRG ETV1 ETV3 ETV4 ETV5 FEV FLI1 FOXJ2 FOXK2 FUBP1 GATA1 GATA2 GATA3 GATA4 GATA5 GATA6 HOXD8 KLF2 MECOM OLIG2 OLIG3 PITX2 PRDM16 RHOXF1 ZBTB3
Column: BLOODA_ADV-2026-019909-mmc2.xlsx-Table_S6-Unnamed_38

Genes (71): AP5Z1 BHLHE22 BHLHE23 BPTF ELK1 ELK3 ESRRA ESRRB ESRRG ETV1 ETV3 ETV4 ETV5 FEV FLI1 FOXD1 FOXD4 FOXD4L1 FOXE1 FOXE3 FOXF1 FOXF2 FOXG1 FOXI1 FOXI2 FOXJ1 FOXJ2 FOXK1 FOXK2 FOXL1 FOXL2 FOXN2 FOXN3 FOXO1 FOXO3 FOXO6 FOXP1 FOXP2 FOXP4 FUBP1 GABPA GATA1 GATA2 GATA3 GATA4 GATA5 GATA6 HOXD8 KLF1 KLF2 KLF4 KLF7 LHX6 MECOM MEIS2 MYB NEUROG1 NR2F2 NR4A1 NR5A1 NR6A1 OLIG1 OLIG2 OLIG3 PITX2 PRDM16 RHOXF1 SP3 SRY ZBTB3 ZNF35
Column: BLOODA_ADV-2026-019909-mmc2.xlsx-Table_S6-Unnamed_39

Genes (57): ATF2 ATF4 BACH1 CBFB CEBPA CEBPB CEBPD CEBPE CEBPG DBP DUXA EHF ELF1 ELF3 ELF4 ELF5 ELK1 ELK3 ELK4 ERF ERG ETS1 ETV1 ETV3 ETV4 ETV5 FEV FLI1 FOS FOSB FOSL1 FOSL2 GABPA GATA1 GATA2 GATA3 GATA4 GATA5 GATA6 HLF JDP2 JUN JUNB JUND MECOM NAIF1 NFIL3 NR2E1 NR2F2 PRDM16 RUNX1 RUNX2 RUNX3 SPI1 SPIB SPIC TEF
Column: BLOODA_ADV-2026-019909-mmc2.xlsx-Table_S6-Unnamed_40

Paper: PMC13682376 (part 1 of 3)
